Paper: PMC12541984
Gene lists read by software from the paper's tables and supplementary files (Rummagene). Names were converted to human gene symbols, whatever the organism studied; row order is not kept.

Column: 12967_2025_Article_7113.nxml-Table_3-Gene
Genes (6): ICAM1, VEGFC, EDN1, EGF, SELE, ANGPT2
